Source: Rummagene, which extracts columns of genes from supplementary tables. Genes are given as human symbols even where the study used another organism, and not in the table's order.

Genes (925): ABCA1 ABCB6 ABHD14B ABI3 ABLIM1 ABLIM3 ACADSB ACKR3 ACSL1 ACSM5 ADA2 ADAMTS10 ADCY3 ADCY4 ADGRE3 ADGRG1 ADGRG3 ADM ADRB2 AGFG1 AHNAK AIM2 AKAP11 AKAP19 AKIRIN2 ALDH1A1 ALG13 ALOX12 ALOX5AP ALPL AMIGO1 AMPD2 ANKRD22 ANKRD33 ANKRD9 ANXA3 AP1S2 APBB1 AQP10 ARFRP1 ARG1 ARHGEF10L ARL4C ARLN ASB2 ASPH ASPM ATP6V1C1 ATP9A AUTS2 AZU1 B3GNT8 B4GALT5 BAG1 BAMBI BATF BATF2 BCL11B BCL2 BCL2A1 BCL6 BCL9L BEX1 BIK BIN1 BIRC3 BIRC5 BMX BPI BST1 BUB1 C12orf57 C1QB C20orf141 C21orf58 C3AR1 CA1 CA2 CA4 CA5B CACNA1E CACNG6 CALHM2 CAMK1D CAMP CARD16 CARD6 CASP1 CBS CCDC71L CCDC78 CCL4L2 CCL5 CCNB1 CCNB2 CCR3 CCR5 CCR7 CCRL2 CD151 CD164 CD177 CD2 CD24 CD244 CD247 CD274 CD28 CD38 CD3D CD3E CD3G CD40LG CD5 CD52 CD55 CD6 CD63 CD7 CD74 CD81 CD8A CD8B CD96 CDC25B CDC42SE2 CDC45 CDCA2 CDCA5 CDCA8 CDK1 CDK5RAP2 CDKN1C CDKN3 CDT1 CEACAM1 CEACAM6 CEACAM7 CEACAM8 CEBPE CENPF CENPM CENPN CENPW CEP104 CFAP77 CFAP97 CHCHD7 CHD3 CHI3L1 CHIT1 CHMP5 CHPT1 CIITA CITED4 CKAP4 CKLF CKS2 CLC CLEC10A CLEC1B CLEC4D CLEC4E CLIC3 CLIC4 CLIP4 CLSTN1 CLU CMKLR1 CMPK2 CMTM5 CNIH4 COL11A2 COX17 CPVL CR1 CR1L CRISP2 CROCC CRTAM CRTC1 CRYAA CRYM CSF1R CSGALNACT1 CSGALNACT2 CST7 CSTA CTSA CTSD CTSF CTSG CTSO CTSW CTTN CX3CR1 CXCR3 CXCR5 CYFIP2 CYP1B1 CYSTM1 DAAM2 DACH1 DCANP1 DDAH2 DDX60L DEFA3 DEFA4 DENND11 DENND2D DHFR DHRS13 DHRS3 DHRS9 DOCK10 DOK3 DPP4 DRAM1 DSC2 DUSP6 DYNLT1 DYRK2 DYSF E2F1 ECHDC2 EEF1A1 EEF2 EEF2K EEIG1 EGFL7 EIF2AK2 EIF3L ELANE ELAPOR1 ELMOD3 ENHO EOMES EPAS1 EPHX2 EPSTI1 ESYT1 ESYT2 ETV7 EVL EXOSC4 F12 FABP5 FAM117B FAM131C FAM20A FANCF FAR2 FASLG FBLN5 FBRS FBXL16 FBXL17 FBXO6 FCAR FCER1A FCER1G FCGBP FCGR1A FCMR FCRL3 FCRL6 FCRLA FFAR3 FGD4 FGF13 FGFBP2 FGL2 FHL2 FKBP5 FLOT1 FLT3LG FNDC3B FOLR3 FOSL2 FOXM1 FPR1 FRMD3 FRMPD3 FUT7 FYN G0S2 GABRP GADD45A GADD45G GALNT14 GARRE1 GAS2L1 GATA3 GBA1 GBP1 GBP3 GCH1 GDF15 GGH GGTLC1 GGTLC2 GIMAP5 GIMAP6 GIMAP7 GINS2 GK GMNN GNG10 GNLY GOLGA8A GP1BB GP6 GP9 GPA33 GPBAR1 GPER1 GPR141 GPR160 GPR162 GPR18 GPR183 GPR20 GPR68 GPR84 GPR88 GPRASP1 GPSM1 GRAMD1C GRB10 GRK3 GTSE1 GYG1 GZMA GZMH GZMK GZMM H1-2 H1-4 H1-5 H2AC11 H2AC12 H2AC13 H2AC14 H2AC15 H2AC16 H2AC17 H2AC19 H2AC21 H2AC4 H2AC6 H2AC7 H2AC8 H2BC11 H2BC12 H2BC13 H2BC14 H2BC17 H2BC21 H2BC3 H2BC5 H2BC9 H3C10 H3C15 H3C2 H3C4 H3C7 H3C8 H4C11 H4C12 H4C13 H4C15 H4C4 H4C6 H4C8 H4C9 HAPLN3 HBG1 HBQ1 HDC HEG1 HERC5 HIP1R HIVEP3 HJURP HK3 HKDC1 HLA-DMA HLA-DMB HLA-DOA HLA-DPA1 HLA-DPB1 HLA-DQA1 HLA-DQA2 HLA-DQB1 HLA-DQB2 HLA-DRA HLA-DRB1 HLA-DRB3 HLA-DRB4 HLA-DRB5 HMG20B HMGB2 HMMR HNRNPA1 HOPX HOXA10 HOXB2 HP HPR HSD3B7 HVCN1 ICOS IFFO2 IFI27 IFI27L1 IFI35 IFI44 IFI44L IFI6 IFIH1 IFIT1 IFIT2 IFIT3 IFITM1 IFITM2 IFITM3 IGFBP2 IGLL1 IGLL5 IKZF2 IKZF3 IL10RA IL11RA IL18R1 IL18RAP IL1R2 IL1RN IL23A IL27 IL2RB IL32 IL7R INHBA INPP4B INSL3 IQSEC2 IRAK3 IRF7 IRF8 ISG15 ITGA2B ITGA4 ITGA7 ITGB3 ITK JCHAIN JDP2 KCNJ15 KCNQ3 KIF1B KIF2C KLF12 KLHDC4 KLHL3 KLRB1 KLRC1 KLRC4 KLRD1 KLRF1 KLRG1 KLRK1 KREMEN1 KRT72 KRTAP10-12 LALBA LBH LCK LCN2 LDHA LEF1 LEPROTL1 LFNG LGALS2 LGALSL LGR6 LHFPL2 LILRA5 LILRA6 LIMK2 LIN7A LLGL2 LMF1 LMNA LMNB1 LPAR6 LPIN1 LRG1 LRRN3 LTB LTB4R LTF LY6E LY6G6F LY9 LY96 MAFG MAL MAN1C1 MAOA MAP2K6 MAP3K14 MAP3K20 MAPK14 MATK MCEMP1 MCTP1 MCTP2 MCUB MDFIC MEX3C MGAM MGLL MMP8 MMP9 MOGS MPEG1 MPIG6B MPO MRC2 MS4A1 MS4A4A MS4A7 MSRB2 MT-ATP6 MT-CO1 MT-CYB MT-ND5 MT1B MT1E MT1HL1 MT2A MTARC1 MTF1 MX1 MXD1 MXD3 MXD4 MYBL1 MYBL2 MYBPC3 MYCL MYL6B MYL9 MZB1 NAAA NAB2 NAIP NAMPT NAP1L1 NCAM1 NCR3 NDRG2 NDUFB3 NECTIN2 NELL2 NEURL1 NFE2 NFIL3 NKX1-2 NLRC3 NLRC4 NMUR1 NOG NOP53 NOXA1 NPC1L1 NPPA NQO2 NSG1 NSUN7 NT5M NTNG2 NTSR1 NUSAP1 NYX OAS1 OAS2 OAS3 OASL OIP5 OLAH OLFM4 OPLAH ORM1 ORM2 OSBPL5 OSBPL7 OSCAR OSM OTOA PADI4 PARP9 PASK PBXIP1 PCED1B PCLAF PCMT1 PCNX2 PCOLCE2 PCSK5 PDLIM7 PDP1 PDS5A PDZK1IP1 PF4 PFKFB2 PFKFB3 PGAP3 PGD PGLYRP1 PHGDH PHTF1 PI16 PID1 PIK3AP1 PIK3C2B PKMYT1 PLA2G7 PLAAT2 PLAC8 PLBD1 PLD4 PLEKHA1 PLEKHB1 PLEKHG3 PLIN4 PLSCR1 PLXDC1 PLXNB2 PLXNC1 PLXND1 PORCN POU2F2 PPBP PPDPF PPP2R2B PPP4R2 PRAG1 PRC1 PRDM5 PRF1 PRIMA1 PRKAR2B PRKCH PROK2 PRR5L PRRC2B PRRT4 PRTN3 PSIP1 PSTPIP2 PTCRA PTGDR PTGDR2 PTGDS PTGER4 PTGS1 PTPRCAP PTTG1 PTTG2 PURA PVRIG PYCR1 PYHIN1 QPCT QSOX1 RAB20 RAB32 RABGAP1L RABL2A RAD51 RAD54L RASA4 RASGEF1A RASGRP1 RASSF4 RAVER1 RCAN3 RECQL4 RERE RETN RFTN1 RFX7 RGL4 RGS16 RNASE1 RNASE2 RNF125 RNF208 ROPN1L RORA RORC RPGRIP1 RPL10A RPL10L RPL13 RPL13A RPL15 RPL18 RPL18A RPL22 RPL23A RPL3 RPL4 RPL5 RPS14 RPS2 RPS23 RPS27 RPS3 RPS6KA5 RPSA2 RRAGD RRAS2 RSAD1 RSAD2 RSPH9 RTP4 RUNX1 RUNX3 S100A12 S100A8 S100A9 S100P S1PR5 SAMD14 SAMD3 SAMSN1 SAP30 SAT1 SBK1 SCML4 SCO2 SDC1 SEC14L3 SELP SEMA4C SERPINB1 SERPING1 SGK1 SH2D1A SH2D1B SH3GLB1 SH3YL1 SHISA5 SIAH2 SIDT1 SIGIRR SIGLEC1 SIGLEC14 SIGLEC5 SIPA1L2 SIT1 SKAP1 SLC12A7 SLC16A3 SLC1A3 SLC22A15 SLC22A31 SLC22A4 SLC25A6 SLC26A8 SLC27A1 SLC2A14 SLC2A3 SLC2A4RG SLC2A5 SLC38A1 SLC51A SLC66A2 SLC66A3 SLC7A5 SLPI SMARCD3 SMIM1 SMIM3 SMN1 SMOX SMPD3 SNCA SOCS3 SORT1 SPAG5 SPATS2L SPC25 SPIB SPNS3 SPOCD1 SPOCK2 SPON2 SQOR SREBF1 SRGN SRSF8 ST3GAL4 ST6GAL1 STAT4 STMN3 STOM STPG3 STRADB SUB1 SULF2 SULT1B1 SYNE1 SYNE2 SYNPO SYTL2 TACSTD2 TARP TBC1D4 TBC1D8 TBX21 TBXA2R TC2N TCF7 TCL1A TCN1 TCTN1 TDRD9 TFF3 TGFB1I1 TGFBI THEM4 THEMIS TIAM1 TIGD3 TIGIT TIMM10 TK1 TKTL1 TLE5 TLR4 TLR5 TMC4 TMC8 TMCC2 TMEM106B TMEM119 TMEM140 TMEM158 TMEM204 TMEM40 TMEM42 TMEM91 TMIGD2 TMT1B TNFAIP6 TNFRSF17 TNFRSF25 TNFSF10 TNFSF13B TP53I3 TPM4 TPPP3 TPST1 TPX2 TRABD2A TRAF1 TRAF5 TREML1 TRIB1 TRIM44 TRIM54 TROAP TRPM2 TSHZ1 TTC39C TTC7B TUBA8 TUBG1 TXN TXNDC5 TYMS UBASH3A UBE2C UBE2Q2 UBE2S UBE2T UCHL1 UGCG UPB1 UPP1 UQCRB USP18 UTRN VIPR1 VNN1 VPS13C VPS51 VSIG4 VWA1 VWCE WDFY3 WFDC3 XAF1 XCL1 XK ZAP70 ZBP1 ZBTB32 ZBTB4 ZBTB40 ZCCHC18 ZCCHC2 ZDHHC8 ZNF112 ZNF266 ZNF395 ZNF438 ZNF550 ZNF573 ZNF83 ZNF831 ZWINT
Column: 12920_2020_672_MOESM2_ESM.xlsx-Feuil1-Unnamed_8
Caption: severe group compare to the moderate group (Fig. 3, Additional file 1: Tables S1, S**2**)  Additional file 2. List of differentially expressed genes moderate vs healthy controls

Genes (240): ABCA1 ABLIM1 ADAMTS10 ADM AGRN AIM2 ANKRD9 ANXA3 APOBEC3B APOL6 ARG1 ASPRV1 ATF3 AZU1 BATF2 BCL11B BCL2A1 BIRC5 BPI C12orf57 C1QA C1QB C2 CACNG6 CAMK1D CAMP CARD6 CCDC71L CCNB2 CCR1 CCR3 CD177 CD274 CD38 CD40LG CD8A CDCA5 CDT1 CEACAM1 CEACAM8 CES1 CHI3L1 CIMAP1B CKAP4 CLC CLEC4D CLU CMPK2 CSGALNACT2 CTSG CXCR3 DDX60 DDX60L DEFA3 DEFA4 DHRS9 DHX58 EEF1A1 EEIG1 EIF2AK2 EIF3L ELANE EPSTI1 ETV7 FAM20A FBXO6 FCER1A FCGBP FCGR1A FCRL3 FCRLA FFAR3 FKBP5 FRMD3 FRMPD3 G0S2 GALM GBP1 GBP3 GP1BB GPER1 GPR183 GPR68 GPR84 GRB10 GZMK H1-5 H2AC12 H2AC15 H2AC19 H2AC21 H2AC6 H2AC7 H2AC8 H3C15 H3C2 H4C8 HELZ2 HERC5 HERC6 HES4 HLA-DOA HOPX HP HPR IFI27 IFI27L1 IFI35 IFI44 IFI44L IFI6 IFIH1 IFIT1 IFIT1B IFIT2 IFIT3 IFIT5 IFITM1 IGLL1 IGLL5 IKZF2 IL18R1 IL1RN IL23A IL27 IL2RB IRF7 ISG15 ITGB3 JCHAIN KLF12 KLHDC7B KLRB1 KLRG1 LAMP3 LAP3 LBH LCN2 LDHB LEF1 LHFPL2 LILRA5 LRRN3 LTF LY6E MAP2K6 MARCO MCEMP1 MMP9 MPO MS4A4A MT1A MT1B MT1E MT1HL1 MT2A MX1 MYBL1 MZB1 NAIP NELL2 NLRC3 NOG NOP53 NTNG2 OAS1 OAS2 OAS3 OASL OLFM4 OTOF PARP12 PARP14 PARP9 PCLAF PI3 PID1 PLSCR1 PML RASGRP1 RETN RFLNB RIGI RNASE2 RNF213 RPL10A RPL15 RPL22 RPL3 RPL4 RPL5 RPS14 RPS18 RPS23 RPS27A RPS3 RSAD2 RTP4 S100A12 S100A8 S100A9 SAMD4A SAMD9L SCO2 SEMA4C SERPING1 SGK1 SH2D1B SIGLEC1 SIGLEC14 SLC26A8 SLC38A1 SMN1 SMPD3 SOCS1 SPATS2L STAC3 TCF7 TCL1A TCN1 TCN2 TIGD3 TIMM10 TK1 TLR5 TMEM204 TNFAIP6 TNFSF10 TNFSF13B TRABD2A TRAF5 TRIM22 TXNDC5 TYMS UPP1 USP18 WFDC3 XAF1 ZBP1 ZCCHC2
Column: 12920_2020_672_MOESM3_ESM.xlsx-Feuil1-Unnamed_8
Caption: cycle are differentially expressed in the severe group compare to the moderate group (Fig. **3**)  Additional file 3. List of differentially expressed genes severe vs healthy controls

Genes (191): ABI3 ACSM5 ADA2 ADGRG1 ALPL ANKRD33 ANXA3 ARFRP1 ARG1 ARHGEF10L ATP9A AZU1 BAMBI BATF BCL6 BIRC5 BMX BPI BPIFB2 C21orf58 CA4 CBS CCDC78 CCNB2 CD177 CD24 CD74 CDCA5 CDK5RAP2 CDKN1C CEACAM6 CEACAM8 CEBPE CEP104 CHCHD7 CHIT1 CLEC1B CLIC3 CMKLR1 CMTM5 COL11A2 CPVL CRYAA CSF1R CST3 CST7 CTSG CX3CR1 CYP1B1 CYSTM1 DACH1 DEFA3 DEFA4 DUSP6 ELANE ELMOD3 EXOSC4 FAM131C FAM181A FAM20A FBRS FBXL17 FGL2 G3BP1 GABRP GADD45A GALNT14 GGH GNLY GPBAR1 GPR162 GPR20 GPR84 GPR88 GRB10 GYG1 H1-2 H2AC11 H2AC13 H2BC14 H2BC5 H3C15 HBQ1 HES4 HLA-DMB HLA-DPA1 HLA-DPB1 HLA-DQB1 HLA-DRA HLA-DRB1 HLA-DRB3 HLA-DRB4 HLA-DRB5 HMG20B HOXA10 HP HPR IGLL1 IGLL5 IL18R1 IL1R2 IL2RB IL4I1 ITGA7 JCHAIN KCNC3 KCNQ3 KREMEN1 KRTAP10-12 LALBA LCN2 LGALS2 LGR6 LIN9 LRRD1 LTF MCEMP1 MEX3D MMP8 MMP9 MOGS MPEG1 MPO MRC2 MS4A7 MYCL MYEOV MZB1 NKX1-2 NPC1L1 NPPA NQO2 NYX OLAH OLFM4 OLFML2B OPLAH ORM1 ORM2 OSBPL5 OTOA PCOLCE2 PFKFB3 PGLYRP1 PLXNB2 POLR1C POU2F2 PPBP PRIMA1 PRRC2B PRTN3 PTGDS PYCR1 RASSF4 RETN RGL4 RGS16 RNASE2 S100A12 S100P SAMSN1 SH2D1B SIDT2 SLC2A5 SLC51A SLPI SOCS3 SPON2 SREBF1 STPG3 STRADB SUB1 SULF2 SYNE1 TCN1 TDRD9 TFF3 TGFBI TLR5 TXN TXNDC5 UBE2C UCHL1 UGCG UPP1 UQCRB VNN1 VWCE ZCCHC18 ZNF112 ZNF83
Column: 12920_2020_672_MOESM4_ESM.xlsx-Feuil1-Unnamed_8
Caption: 3, Additional file 1: Tables S1, S2, S3 and Additional files 2, 3 and **4**  Additional file 4. List of differentially expressed genes severe vs moderate

Genes (20): ARG1 BPI CD177 CEACAM8 CTSG DEFA3 DEFA4 ELANE HP HPR IL1R2 LCN2 LTF MCEMP1 MMP9 MPO OLFM4 RETN S100A12 VNN1
Column: 12920_2020_672_MOESM1_ESM.docx-3-UP-REGULATED
Caption: Unsupervised principal component analysis (PCA) was performed using normalized log2 gene-expression levels (Additional file **1**)  Additional file 1: Figure S1. Principal component analysis. Figure S2. Number of differentially expressed genes and proportion of interferon-stimulated gene for the three comparisons. Figure S3. Boxplots of Interferon-stimulated genes-expression. Table S1. Top 10 pathways ranked by statistical significance - moderate influenza patients compared to healthy controls. Table S2. Top 10 pathways ranked by statistical significance - severe influenza patients compare to healthy controls. Table S3. Top 10 pathways ranked by statistical significance - severe influenza patients compare to moderate influenza patients. Table S4. Top 30 differentially expressed genes (ranked by expression levels) between moderate and severe infections. Table S5. a Top 20 most upregulated genes in both datasets. b Top 20 most downregulated genes in both datasets

Genes (19): ARG1 BPI CD177 CEACAM6 CEACAM8 CTSG DEFA1B DEFA4 ELANE HP IL1R2 LCN2 LTF MMP8 MPO OLFM4 PGLYRP1 RETN ZDHHC19
Column: 12920_2020_672_MOESM1_ESM.docx-3-UP-REGULATED_3

Genes (17): ADGRG1 ARFRP1 ARHGEF10L C21orf58 CDKN1C COL11A2 CSF1R CX3CR1 FAM181A GPBAR1 HLA-DPA1 HLA-DPB1 LGALS2 MPEG1 MS4A7 TGFBI ZNF83
Column: 12920_2020_672_MOESM1_ESM.docx-4-DOWN-REGULATED

Genes (18): ADGRG1 CX3CR1 EOMES FCER1A FGFBP2 GNLY GZMH HES4 HLA-DPA1 IFI44L IFIT1 IFIT3 ISG15 KLRD1 KLRF1 KLRG1 MT2A S1PR5
Column: 12920_2020_672_MOESM1_ESM.docx-4-DOWN-REGULATED_3

Paper: PMC7027223
